Paper: PMC8139189
Gene lists read by software from the paper's tables and supplementary files (Rummagene). Names were converted to human gene symbols, whatever the organism studied; row order is not kept.

Column: Table_1.docx-2-Primary_antibodies_1
Caption: 1319; standard deviation (SD) and the LEC [mean 3329 4099 (SD)] (Figures 5A,B and **Supplementary Table 6**)  Connectivity of neuronal tracts to/from the lateral entorhinal cortex (LEC) and the medial entorhinal cortex (MEC) in the pig at postnatal day (P)75. The average connectivity from three analyzed brains is shown with the standard deviation in brackets. Abbreviations: AM, amygdala; CN, caudate nucleus, DG, dentate gyrus; HC, dorsal hippocampal commissure; LEC, lateral entorhinal cortex; LOT, lateral olfactory tract; MEC, medial entorhinal cortex; Nucleus accumbens, NAc; PUT, putamen; SUB, subiculum  Click here for additional data file
Genes (11): BCL11B EOMES FABP7 GFAP OLIG2 PAX6 RBFOX3 RELN SATB2 SOX2 TBR1
